Paper: PMC11772185
Source: Rummagene, which extracts columns of genes from supplementary tables. Genes are given as human symbols even where the study used another organism, and not in the table's order.

Column: Table1.xlsx-Table_S1-symbol
Genes (415): ABCA12, ADAM28, ADAMDEC1, ADCYAP1, ADGRE1, ADGRE3, ADGRF5, ADGRG3, ADRA2B, ALOX15, ALPL, ANKRD1, ANKRD22, APLN, APOBEC3A, APOC1, APOE, AQP9, ASGR2, ASIC1, ATP6V0D2, AZGP1, BANK1, BCL11B, BCL6B, BLK, BMX, BNC2, C1QA, C1QB, C1QC, CA6, CACNA1I, CACNG6, CALB2, CAV1, CCDC80, CCL13, CCL17, CCL18, CCL22, CCL23, CCL5, CCL8, CCR3, CCR4, CCR6, CCR8, CD14, CD19, CD1B, CD1C, CD1D, CD2, CD209, CD22, CD247, CD248, CD27, CD28, CD300E, CD300LF, CD36, CD3D, CD3E, CD3G, CD40LG, CD5, CD6, CD68, CD7, CD79A, CD86, CD8A, CD8B, CD96, CDH11, CDH3, CDH5, CEACAM3, CEBPE, CFB, CHI3L1, CHIT1, CLC, CLDN4, CLEC10A, CLEC12A, CLEC14A, CLEC17A, CLEC7A, CMA1, CMTM2, CNR2, COL12A1, COL16A1, COL17A1, COL19A1, COL1A1, COL3A1, COL4A1, COL4A2, COL4A3, COL5A1, COXFA4L3, CPA3, CPNE4, CPVL, CR2, CSF1R, CSF2RA, CSF3R, CTLA4, CTSG, CTSW, CX3CR1, CXCL10, CXCL12, CXCL9, CXCR1, CXCR2, CYBB, CYP27B1, CYP4F3, DCN, DCSTAMP, DEFA3, DSC3, DSG2, DSP, DTHD1, EBF1, ECSCR, EFEMP1, EGFR, ENPP3, EOMES, ESM1, ESRP1, F13A1, FABP4, FAT1, FAT4, FBLN1, FCER1A, FCER2, FCGR1A, FCGR2A, FCGR3B, FCN1, FCRL1, FCRL2, FCRL3, FCRL5, FCRL6, FCRLA, FFAR2, FGFBP2, FLNC, FN1, FOXP3, FPR1, FPR2, FPR3, FRZB, GAL, GAPT, GATA1, GFI1B, GJA4, GLT1D1, GNLY, GOLGA6L9, GPC4, GPNMB, GPR174, GRHL2, GZMA, GZMB, GZMH, GZMK, HCK, HDC, HHIP, HK3, HKDC1, HLA-DMB, HLA-DPA1, HLA-DPB1, HLA-DQA1, HLA-DQB1, HLA-DRA, HLA-DRB1, HLA-DRB5, HOXB13, HPCAL4, HPGD, HPGDS, HSPG2, ICOS, IDO1, IFNG, IGFBP5, IGLL5, IL12B, IL1A, IL1RN, IL2, IL22, IL2RA, IL33R, IL5RA, IL6, ISLR, ITGAX, ITGB6, ITK, JAKMIP1, JCHAIN, KCNH8, KCNJ15, KDR, KIF18B, KIR2DL1, KIR2DL4, KIR2DS4, KIR3DL1, KIT, KLHL14, KLK2, KLK4, KLRB1, KLRC1, KLRC2, KLRC3, KLRC4, KLRD1, KLRF1, KLRK1, KRT17, KRT19, KRT7, KRT79, LAMA3, LAMA4, LAMC2, LCK, LCN2, LEF1, LGALS12, LGR6, LILRA1, LILRA2, LILRA5, LILRB2, LILRB4, LINGO2, LOX, LPL, LRRC26, LRRN3, LTB, LTF, LUM, LYZ, MAL, MAL2, MAOB, MEOX1, MGAM, MLC1, MLPH, MMP1, MMP12, MMP14, MMP2, MMP7, MMP9, MMRN1, MNDA, MPEG1, MRC1, MS4A1, MS4A2, MS4A4A, MS4A6A, MSMB, MSR1, MT1G, MT1H, MT1M, MYCT1, MYO7B, NBL1, NCAM1, NCF1, NCOR2, NEFL, NELL2, NFIB, NKG7, OCSTAMP, OLIG2, OR6T1, P2RY13, P2RY2, PADI4, PAMR1, PAX5, PDGFRA, PGLYRP1, PIGY, PKP1, PLA2G2A, PLA2G7, POSTN, PRF1, PRG2, PROK2, PRRX1, PRSS33, PRSS41, PTGDR, PTGDR2, PTPRB, PXDC1, RAB44, RAMP1, REG4, RNASE1, ROBO4, RORC, RPS10-NUDT3, RTKN2, RUBCNL, S100A12, S100A8, S100A9, S1PR5, SAMD3, SDC1, SERPINA1, SH2D1A, SH2D1B, SH2D2A, SIGLEC1, SIGLEC6, SIGLEC7, SIRPG, SLAMF7, SLC11A1, SLC18A2, SLC1A3, SLC30A2, SLC46A2, SLC8A3, SPACA3, SPARC, SPI1, SPIB, SPNS3, SPOCK2, SPP1, SPTSSB, STC2, STEAP4, STYK1, SULF1, SVOPL, TBX21, TC2N, TCF7, TCL1A, TEK, TESPA1, TFEC, THEMIS, THY1, TIE1, TIGIT, TKTL1, TLR8, TM4SF18, TMIGD2, TMPRSS2, TMT1B, TNFAIP6, TNFRSF10C, TNFRSF13B, TNFRSF13C, TNFSF11, TOP2A, TPSAB1, TPSB2, TPSD1, TPSG1, TRAT1, TREM1, TREM2, TRIM29, TRIM39-RPP21, TRIM74, TSHZ2, TYROBP, UBASH3A, UGT2B11, VCAN, VWF, WNT7A, XCL1, XCL2, ZAP70, ZBTB32, ZNF683, ZNF831

Column: Table3.csv--symbol
Genes (1582): A1BG, A2M, A4GALT, ABI3, ABL2, ACAP1, ACER3, ACLY, ACOT7, ACOT9, ACP5, ACSL4, ACTA2, ACTB, ACTG1, ACTL6A, ACTR2, ACVR1, ADA2, ADAM28, ADAM8, ADAP2, ADCY7, ADGRE5, ADISSP, ADM, ADORA3, ADPGK, ADSS2, AGL, AGR2, AIF1, AKAP13, AKNA, AKR1A1, AKR1B1, AKR1C1, ALCAM, ALDH1A3, ALDH2, ALDH3B2, ALOX5AP, AMDHD2, ANAPC11, ANKH, ANKLE2, ANKRD22, ANKRD44, ANLN, ANOS1, ANP32E, ANXA10, ANXA11, ANXA2, ANXA2R, ANXA3, ANXA5, ANXA6, ANXA8L1, ANXA9, AOAH, AP1B1, AP1S2, AP2S1, APBB1IP, APOBEC3G, APOC1, APOE, APOLD1, AREG, ARG2, ARHGAP11A, ARHGAP11B, ARHGAP15, ARHGAP18, ARHGAP4, ARHGAP45, ARHGAP9, ARHGDIB, ARHGEF10, ARHGEF2, ARID4A, ARID4B, ARID5A, ARL4C, ARL5B, ARL6IP1, ARL6IP5, ARPC1B, ARPC2, ARPC4, ARPC5, ARRB2, ASAP1, ASF1B, ASPG, ASPM, ATAD3A, ATF3, ATG101, ATG3, ATG4C, ATP10B, ATP1B1, ATP1B3, ATP5ME, ATP5MJ, ATP6AP2, ATP6V0B, ATP6V0D1, ATP6V1B2, AURKA, AURKB, AVPI1, AXL, B2M, B3GNT5, B4GALT1, B4GALT2, BAALC, BAD, BAIAP2, BASP1, BCAT1, BCL11B, BCL2, BCL2A1, BCL2L12, BCL3, BEX4, BIN1, BIN2, BIRC3, BIRC5, BLVRA, BMAL2, BMP2K, BMPR2, BNIP3, BOLA3, BPGM, BRCA1, BTG1, BTG2, BTK, BUB1, BUB1B, C11orf24, C11orf96, C14orf132, C1QA, C1QB, C1QC, C1R, C1orf159, C1orf162, C1orf54, C1orf56, C2, C21orf58, C3, C3AR1, C3orf52, C5AR1, C9orf78, CA2, CACNA2D4, CADM1, CALD1, CALHM2, CALHM6, CALM2, CALR, CAMK1, CAMK2N1, CAP1, CAPG, CAPZB, CARD16, CARD8, CARD9, CARS1, CASP1, CAST, CATSPER1, CAV1, CAV2, CAVIN1, CAVIN3, CBLB, CCDC107, CCDC112, CCDC137, CCDC34, CCDC74A, CCDC88A, CCDC92, CCL15, CCL2, CCL20, CCL28, CCL3, CCL3L3, CCL4, CCL4L2, CCL5, CCNA2, CCNB1, CCNB2, CCND2, CCND3, CCNF, CCNH, CCNL2, CCRL2, CCT2, CCT5, CD14, CD163, CD1C, CD1E, CD2, CD24, CD247, CD27, CD300A, CD302, CD33, CD37, CD3D, CD3E, CD3G, CD4, CD40, CD44, CD48, CD52, CD53, CD55, CD59, CD6, CD68, CD69, CD7, CD74, CD83, CD84, CD86, CD8A, CD8B, CD93, CD96, CD99L2, CDC20, CDC25B, CDC25C, CDC42, CDC42EP1, CDC42EP2, CDC42EP3, CDC42SE1, CDCA3, CDCA4, CDCA5, CDCA7, CDCA8, CDH12, CDH3, CDK1, CDK14, CDK6, CDKN1A, CDKN2D, CDKN3, CDT1, CELF2, CENPA, CENPE, CENPF, CENPH, CENPK, CENPM, CENPN, CEP15, CEP152, CEP170, CEP55, CFLAR, CHAF1A, CHEK1, CHST11, CHST12, CHTF18, CIITA, CIMAP1B, CIP2A, CIRBP, CIT, CKAP2, CKAP2L, CKLF, CKS1B, CKS2, CLCA4, CLDND1, CLEC10A, CLEC11A, CLEC12A, CLEC2B, CLEC2D, CLEC4A, CLEC5A, CLEC7A, CLIC1, CLIC4, CLSPN, CLSTN1, CLU, CMSS1, CMTM3, CNPY3, COG1, COL18A1, COL27A1, COL4A6, COL7A1, COMMD4, COMMD6, COMMD9, COPE, COQ2, CORO1A, CORO1C, CORO7, COTL1, COX17, COX7A2, COXFA4L3, CPM, CPVL, CRABP2, CRCT1, CREB5, CREG1, CRELD2, CREM, CRH, CRTAC1, CRYAB, CS, CSF1R, CSF2RA, CSF3R, CSGALNACT2, CSK, CSRNP1, CSRNP2, CST11, CST3, CST4, CST6, CST7, CTBP1, CTHRC1, CTNNB1, CTSA, CTSB, CTSC, CTSF, CTSL, CTSS, CTSW, CTSZ, CTTN, CX3CR1, CXCL1, CXCL10, CXCL14, CXCL16, CXCL17, CXCL8, CXCR4, CXCR6, CYB561, CYB5A, CYB5R4, CYBA, CYBB, CYCS, CYP24A1, CYP27B1, CYRIA, CYRIB, CYSLTR1, CYTH4, CYTIP, DAB2, DAD1, DAPK3, DBNL, DCBLD1, DCK, DDAH2, DDX5, DEF6, DEFB1, DEGS1, DENND2C, DENND3, DEPDC1, DEPDC1B, DERL3, DESI2, DHFR, DHRS7, DHRSX, DHX33, DKK3, DLGAP5, DNAJB1, DNAJB12, DNASE2, DNMT1, DOCK10, DOCK2, DOCK4, DOCK8, DOK1, DOK2, DPP7, DPY19L1, DPYD, DPYSL2, DRAP1, DSE, DSG2, DST, DSTN, DTL, DTYMK, DUSP1, DUSP10, DUSP12, DUSP21, DUSP5, DUT, DYNC2I2, E2F7, EBF4, ECI2, ECT2, EDF1, EEF1A2, EEF1D, EFEMP2, EFNA1, EFNB1, EGFL7, EGR1, EIF1, EIF3K, EIF4A1, EIF4G2, EIF5A, EIF5B, ELF1, ELF3, ELK3, ELMO1, ELOB, ELOVL5, EMB, EMILIN2, EMP3, ENG, ENOPH1, ENPP2, ENTPD1, EPB41L2, EPHB2, EPHB4, EPHB6, EPSTI1, EREG, ERP27, ERP44, ERRFI1, ESD, ETS1, ETS2, ETV5, EVA1B, EVI2A, EVI2B, EVL, EXTL3, EZH2, EZR, F11R, F13A1, F2RL1, FABP4, FABP5, FADS1, FADS2, FAM114A1, FAM3D, FANCD2, FANCI, FASN, FAU, FBLN2, FBXO2, FCER1A, FCER1G, FCGBP, FCGR1A, FCGR2A, FCGR2B, FCGR3A, FCGRT, FDFT1, FDPS, FEN1, FERMT3, FES, FGD4, FGD6, FGL2, FGR, FHL3, FILIP1L, FKBP10, FKBP11, FKBP15, FKBP5, FKBP7, FLT3LG, FMNL1, FN1, FNBP1, FNIP2, FOLR2, FOS, FOXM1, FOXO3, FPR1, FPR3, FRMD4A, FRS2, FSTL1, FSTL3, FTL, FUOM, FXYD3, FXYD5, FYB1, FYN, G0S2, GABPB1, GADD45A, GADD45B, GADD45G, GAL, GAL3ST4, GALK1, GALNT12, GAN, GAPT, GARRE1, GAS6, GASK1B, GATM, GBP1, GBP5, GCA, GCHFR, GDPD3, GEM, GGCT, GGH, GIMAP1, GIMAP2, GIMAP4, GIMAP7, GINS2, GIT2, GJB3, GLA, GLIPR1, GLIPR2, GLRX, GLS, GLUL, GM2A, GMFG, GMNN, GNA13, GNAI2, GNAQ, GNAS, GNB4, GNG11, GNG2, GNGT2, GNLY, GOT2, GPAT3, GPC4, GPNMB, GPR171, GPR183, GPR34, GPR65, GPR82, GPR84, GPRC5A, GPRIN3, GPSM2, GPSM3, GPX1, GPX8, GRB2, GRINA, GRN, GSN, GSTK1, GSTP1, GTSE1, GUCD1, GUCY1A2, GYPC, GZMA, GZMB, GZMH, GZMM, H2AC20, H2AX, H2AZ1, H2AZ2, H2BC11, H2BC9, H3-3B, H3C10, H3C8, H4C3, HACD4, HACL1, HAUS8, HAVCR2, HCAR3, HCK, HCLS1, HCST, HDAC7, HDGF, HEG1, HELLS, HELZ, HERPUD1, HES1, HEXA, HEXB, HGSNAT, HHEX, HINT1, HJURP, HLA-A, HLA-B, HLA-C, HLA-DMA, HLA-DMB, HLA-DOA, HLA-DPA1, HLA-DPB1, HLA-DQA1, HLA-DQA2, HLA-DQB1, HLA-DQB2, HLA-DRA, HLA-DRB1, HLA-DRB5, HLA-E, HMGB1, HMGB2, HMGXB4, HMMR, HMOX1, HNRNPA0, HNRNPH1, HNRNPK, HOXA5, HP1BP3, HPGDS, HPS5, HSD17B6, HSF2BP, HSP90AA1, HSPA1A, HSPA1B, HSPA6, HSPB1, HSPG2, HTRA1, HUWE1, HVCN1, ICAM1, ICAM3, ICOS, ID1, ID2, ID3, IDH1, IER2, IER3, IER5, IFI16, IFI27, IFI30, IFI44, IFI44L, IFIT3, IFITM2, IFITM3, IFNG, IFNGR1, IFNGR2, IFT25, IGF1, IGFBP2, IGFBP4, IGFBP5, IGFBP7, IGSF6, IKZF1, IKZF3, IL10, IL10RA, IL13RA1, IL16, IL18, IL1B, IL27RA, IL2RB, IL2RG, IL32, IL4I1, IL6R, IL7R, INAVA, ING4, INHBA, INPP1, INPP5D, INSIG1, IP6K2, IQGAP2, IQGAP3, IRAK3, IRF7, IRF8, IRS1, ISG15, ISG20, ITGA1, ITGA4, ITGAX, ITGB2, ITGB5, ITGB6, ITGB7, ITK, ITM2A, ITPKC, ITPR2, JAML, JAZF1, JPT1, JUN, JUNB, JUP, KCNAB2, KCNMB1, KCTD11, KCTD12, KDM6B, KIF11, KIF14, KIF20B, KIF23, KIF2C, KIF4A, KIFC1, KLF11, KLF3, KLF4, KLRB1, KLRC1, KLRD1, KMT5C, KNL1, KPNA4, KPNB1, KREMEN2, KRT10, KRT13, KRT19, KRT20, KRT7, KRT72, KRT81, LAG3, LAIR1, LAMB2, LAMB3, LAMC2, LAP3, LAPTM5, LAT, LAT2, LBH, LBR, LCK, LCN2, LCP1, LCP2, LDAF1, LDHA, LDLR, LDLRAD4, LEPROTL1, LGALS1, LGALS12, LGALS2, LGALS7B, LGALS9, LGR4, LHFPL6, LIG1, LILRB1, LILRB4, LIMA1, LIMD2, LIMS1, LINS1, LIPA, LITAF, LKAAEAR1, LMNA, LMO2, LMO7, LPAR5, LPAR6, LPCAT1, LPCAT2, LRP1, LRRC25, LRRC58, LSM4, LSM5, LSM8, LSP1, LSR, LST1, LTB, LTC4S, LY6E, LY86, LY96, LYL1, LYN, LYNX1, LYZ, MACROD1, MAD2L1, MAF, MAFB, MAFF, MAFG, MALL, MAN1C1, MANSC1, MAP2K1, MAP4, MAP7D3, MAPKAPK3, MARCHF1, MARCKSL1, MAT2B, MATK, MBNL1, MCL1, MCM10, MCM4, MCM5, MCM7, MCUB, MDFI, MDK, MEF2A, MEF2C, MET, MFGE8, MFSD1, MFSD12, MGAT4A, MICA, MICAL1, MID1, MIF4GD, MIS18A, MKI67, MKKS, MMD, MMP10, MMP14, MMP21, MMP7, MMP9, MMS22L, MNDA, MOB1A, MOB3B, MORF4L2, MPEG1, MPHOSPH8, MPP1, MPPED2, MRC1, MRPS26, MRRF, MS4A4A, MS4A6A, MS4A7, MSMB, MSMO1, MSN, MSR1, MT-CO1, MT-CO3, MT-ND1, MT-ND5, MT1G, MT1M, MT2A, MTFR1, MTHFD2, MUC1, MXD1, MXD3, MYADM, MYBL2, MYC, MYH9, MYL12A, MYL12B, MYL9, MYO1F, MYO1G, MZT1, MZT2A, MZT2B, N4BP2L1, NAAA, NAB2, NAGA, NAIP, NAMPT, NCAPD2, NCAPD3, NCAPG, NCAPG2, NCCRP1, NCF1, NCF2, NCF4, NCKAP1L, NCOA7, NCOR2, NDC1, NDC80, NDRG1, NDRG2, NDST1, NDUFA8, NDUFB1, NDUFB8, NDUFS6, NEK2, NEK6, NENF, NFE2L2, NFKB1, NFKBIA, NFKBID, NFKBIE, NFKBIZ, NIBAN1, NINJ1, NINJ2, NKG7, NLRP3, NMI, NNMT, NPC2, NPL, NQO2, NR1D2, NR3C1, NR4A1, NR4A2, NRM, NRP1, NRP2, NSD2, NUAK1, NUCKS1, NUDT11, NUDT14, NUDT16, NUDT4, NUF2, NUP107, NUP155, NUP214, NUP62, NUSAP1, OAZ1, OCIAD2, ODC1, OGFRL1, OIP5, OLFML3, OLR1, ORC6, OS9, OSM, OTUD1, OTULINL, OXNAD1, P2RX4, P2RY13, P2RY6, PACS1, PAIP2, PAK1, PAK4, PALLD, PAQR7, PARK7, PARP8, PARPBP, PARVB, PARVG, PAXX, PBK, PCNA, PCP4L1, PCSK1N, PDE4B, PDIA4, PDLIM7, PDRG1, PDZK1IP1, PEA15, PEBP1, PECAM1, PERP, PFN1, PGP, PHACTR1, PHF19, PHGDH, PHKG1, PHLDA3, PIEZO1, PIF1, PIGA, PIGR, PIK3AP1, PIK3IP1, PILRA, PIM1, PIM3, PITX1, PKIB, PKM, PKMYT1, PKN1, PLA2G15, PLA2G2A, PLA2G7, PLAAT4, PLAC8, PLAT, PLAU, PLAUR, PLCD3, PLCG2, PLD3, PLD4, PLEK, PLEKHO1, PLK1, PLK3, PLLP, PLSCR1, PLTP, PLXDC2, PLXNC1, PMAIP1, PMP22, PNISR, PNMT, PNRC1, POLR2G, POLR3GL, PON2, POP7, PORCN, PPDPF, PPFIBP1, PPHLN1, PPIA, PPIC, PPM1N, PPP1CB, PPP1R14C, PPP1R18, PPP1R7, PPP2R5C, PPP3CA, PPT1, PRAF2, PRC1, PREX1, PRF1, PRKCH, PRMT9, PRPF38B, PRR11, PRSS23, PRSS8, PRTFDC1, PRXL2C, PSAP, PSCA, PSIP1, PSMA7, PSMB9, PSME1, PSME2, PSRC1, PTAFR, PTGER4, PTGES, PTGS1, PTGS2, PTMA, PTMS, PTPN18, PTPN22, PTPN4, PTPN6, PTPN7, PTPRC, PTPRE, PVR, PYCARD, PYCR1, PYHIN1, QKI, R3HDM1, RAB11FIP1, RAB20, RAB21, RAB25, RAB27A, RAB31, RAB32, RAB40B, RAC2, RAC3, RACGAP1, RAD21, RAD51AP1, RANBP1, RAP1A, RAP2B, RAPGEF1, RARRES1, RASD1, RASGEF1B, RASGRP1, RASGRP3, RASSF4, RASSF5, RB1, RBM17, RBM48, RBMX, RBP1, RBPJ, RCC2, RCSD1, REG4, RELT, RENBP, RESF1, REXO2, RFC3, RGCC, RGL2, RGL4, RGS1, RGS10, RGS11, RGS18, RGS19, RGS2, RHNO1, RHOA, RHOG, RHOH, RHOV, RILPL2, RIN3, RIPK2, RNASE1, RNASE6, RNASEH1, RNASEH2A, RNASET2, RND3, RNF13, RNF130, RNF166, RNF168, RNF213, RNF39, ROMO1, RORA, RPA3, RRAD, RRM2, RSU1, RTL8C, RUMY3, RUMY4, RUNX3, S100A11, S100A13, S100A14, S100A2, S100A6, S100A7, S100A8, S100A9, S100B, S1PR4, SAA1, SACK1D, SALL4, SAMD9L, SAMHD1, SAMSN1, SAP30, SASH3, SASS6, SAT1, SBSN, SCAMP2, SCD, SCIMP, SCO2, SCUBE2, SDC4, SDCBP, SDS, SDSL, SEC22B, SEC61A1, SELENOM, SELPLG, SEMA4D, SEMA7A, SEPTIN1, SEPTIN6, SEPTIN7, SERPINA1, SERPINB1, SERPINB3, SERPINB4, SERPINB9, SERPINE2, SERPINF1, SERTAD1, SFN, SGCE, SGK1, SGO1, SGO2, SH2B3, SH2D1A, SH2D2A, SH3KBP1, SHC1, SHCBP1, SHMT1, SHTN1, SIGLEC10, SIGLEC15, SIRPA, SIRT1, SIT1, SKA1, SKAP1, SKIL, SKP1, SLA, SLC11A1, SLC12A5, SLC15A3, SLC16A10, SLC16A3, SLC1A3, SLC23A2, SLC25A1, SLC25A19, SLC25A3, SLC25A6, SLC2A1, SLC2A3, SLC2A4RG, SLC31A2, SLC35E3, SLC38A5, SLC43A2, SLC43A3, SLC4A7, SLC7A11, SLC7A2, SLC7A7, SLC8A1, SLCO2B1, SLMAP, SLPI, SMAP2, SMARCA2, SMC1A, SMC4, SMCO4, SMG7, SMIM22, SMIM3, SMPDL3A, SMS, SMTN, SNCA, SNCG, SNRNP25, SNRNP27, SNRPE, SNRPN, SNX10, SNX2, SNX8, SOAT1, SOCS1, SOCS3, SOD3, SP110, SPARC, SPATA17, SPATA33, SPC24, SPC25, SPDL1, SPHK1, SPI1, SPINT2, SPN, SPOCD1, SPOCK2, SPP1, SPRED1, SPRR1B, SPSB1, SPTSSB, SQLE, SQOR, SQSTM1, SRGN, SSBP1, SSPN, SST, ST3GAL6, ST8SIA4, STAB1, STAC3, STAT4, STING1, STOM, STX11, SUSD3, SVIL, SYCE1, SYCE1L, SYK, SYNE1, SYNPO, SYT1, SYTL3, TACC3, TAGAP, TAGLN, TAGLN2, TAMALIN, TASL, TAX1BP3, TBC1D10C, TBL1XR1, TBXAS1, TCEAL3, TCEAL9, TCF4, TCHH, TCIM, TCOF1, TESC, TEX30, TFEB, TGFB1, TGFB1I1, TGFBI, TGFBR1, TGIF1, TGM2, THBS1, THEMIS2, TICAM1, TIGIT, TIMCC, TIMELESS, TIMP1, TIMP2, TIPARP, TIPE1, TIPE2, TLN1, TLR2, TM6SF1, TMED9, TMEM106C, TMEM147, TMEM14A, TMEM160, TMEM176A, TMEM176B, TMEM242, TMEM255B, TMIGD2, TMIGD3, TMPO, TMSB10, TMSB4X, TNF, TNFAIP8, TNFRSF18, TNFRSF1B, TNFRSF21, TNFRSF4, TNFSF12, TNFSF13B, TNFSF14, TNNT3, TNS3, TOMM20, TOMM7, TOP2A, TPM3, TPM4, TPP1, TPST1, TPT1, TPX2, TRA2A, TRAF3IP3, TRAM1, TRAT1, TREM2, TRIM22, TRIM29, TRIM47, TRIP13, TROAP, TRPV2, TSC22D3, TSGA10, TSKU, TSPAN1, TSPAN14, TSPAN33, TSPAN4, TSPAN8, TTF2, TTK, TTR, TUBA1A, TUBA1B, TUBA1C, TUBB1, TUBB6, TUSC1, TWF2, TXNDC17, TYMP, TYROBP, UBA52, UBE2E2, UBE2K, UBE2L6, UBE2T, UHMK1, UHRF1, UPF2, UPK1A, UPK2, UPK3A, UPK3BL1, UPP1, UQCC2, UQCC3, UQCRQ, URB2, UTS2, VAMP2, VAPA, VASH1, VASN, VCAN, VGLL3, VIM, VMA21, VMO1, VOPP1, VRK1, VSIG4, VSIR, WAS, WDR11, WDR76, WDR90, WFDC2, WIPF1, XAF1, XCL2, XG, XPO1, XTBD1, YBX3, YIF1B, YWHAG, YWHAH, YWHAQ, ZAP70, ZBED1, ZEB2, ZFAND2A, ZFAND5, ZFC3H1, ZFP36, ZFP36L2, ZNF117, ZNF165, ZNF267, ZNF331, ZNF430, ZNF579, ZNF750, ZWINT, ZYX

Column: Table3.csv--gene
Genes (1828): A1BG, A2M, A4GALT, ABI3, ABL2, ACAP1, ACER3, ACLY, ACOT7, ACOT9, ACP5, ACSL4, ACTA2, ACTB, ACTG1, ACTL6A, ACTN1, ACTR2, ACVR1, ADA2, ADAM17, ADAM28, ADAM8, ADAP2, ADCY7, ADGRE5, ADIRF, ADISSP, ADM, ADORA3, ADPGK, ADSS2, AGL, AGR2, AIF1, AKAP13, AKNA, AKR1A1, AKR1B1, AKR1C1, AKR1C2, AKR1C3, ALCAM, ALDH1A3, ALDH1L1, ALDH2, ALDH3B2, ALOX5AP, AMDHD2, AMFR, AMIGO2, ANAPC11, ANAPC16, ANKH, ANKLE2, ANKRD22, ANKRD28, ANKRD44, ANLN, ANOS1, ANP32B, ANP32E, ANXA10, ANXA11, ANXA2, ANXA2R, ANXA3, ANXA5, ANXA6, ANXA8, ANXA8L1, ANXA9, AOAH, AP1B1, AP1S2, AP2S1, APBB1IP, APOBEC3G, APOC1, APOD, APOE, APOLD1, AQP3, AREG, ARG2, ARHGAP11A, ARHGAP11B, ARHGAP15, ARHGAP18, ARHGAP4, ARHGAP45, ARHGAP9, ARHGDIB, ARHGEF10, ARHGEF2, ARID4A, ARID4B, ARID5A, ARL14, ARL4C, ARL5B, ARL6IP1, ARL6IP5, ARPC1B, ARPC2, ARPC4, ARPC5, ARRB2, ASAP1, ASF1B, ASPG, ASPM, ATAD2, ATAD3A, ATF3, ATG101, ATG3, ATG4C, ATP10B, ATP1B1, ATP1B3, ATP5F1C, ATP5ME, ATP5MG, ATP5MJ, ATP6AP2, ATP6V0B, ATP6V0D1, ATP6V1B2, AURKA, AURKB, AVPI1, AXL, B2M, B3GALNT1, B3GNT5, B4GALT1, B4GALT2, BAALC, BAD, BAG1, BAIAP2, BASP1, BBLN, BCAM, BCAT1, BCL11B, BCL2, BCL2A1, BCL2L12, BCL3, BCL7C, BEX3, BEX4, BIN1, BIN2, BIRC3, BIRC5, BLVRA, BMAL2, BMP2K, BMPR2, BNIP3, BOLA3, BPGM, BRCA1, BRI3BP, BSG, BTBD16, BTF3, BTG1, BTG2, BTK, BUB1, BUB1B, BUB3, C11orf24, C11orf96, C12orf75, C14orf132, C19orf33, C1QA, C1QB, C1QC, C1R, C1orf159, C1orf162, C1orf54, C1orf56, C2, C21orf58, C3, C3AR1, C3orf52, C5AR1, C9orf78, CA2, CACNA2D4, CADM1, CALD1, CALHM2, CALHM6, CALM1, CALM2, CALR, CALU, CAMK1, CAMK2N1, CAP1, CAPG, CAPS, CAPZA1, CAPZB, CARD16, CARD8, CARD9, CARS1, CASP1, CAST, CATSPER1, CAV1, CAV2, CAVIN1, CAVIN3, CBLB, CBX3, CCDC107, CCDC112, CCDC137, CCDC34, CCDC74A, CCDC88A, CCDC92, CCK, CCL15, CCL2, CCL20, CCL3, CCL3L3, CCL4, CCL4L2, CCL5, CCN1, CCNA2, CCNB1, CCNB2, CCND2, CCND3, CCNF, CCNH, CCNL2, CCRL2, CCT2, CCT5, CD14, CD151, CD163, CD1C, CD1E, CD2, CD24, CD247, CD27, CD300A, CD302, CD33, CD37, CD3D, CD3E, CD3G, CD4, CD40, CD44, CD48, CD52, CD53, CD55, CD59, CD6, CD63, CD68, CD69, CD7, CD74, CD83, CD84, CD86, CD8A, CD8B, CD9, CD93, CD96, CD99L2, CDC20, CDC25B, CDC25C, CDC42, CDC42EP1, CDC42EP2, CDC42EP3, CDC42SE1, CDCA3, CDCA4, CDCA5, CDCA7, CDCA8, CDH1, CDH3, CDK1, CDK14, CDK4, CDK6, CDKN1A, CDKN2A, CDKN2B, CDKN2D, CDKN3, CDT1, CELF2, CENPA, CENPE, CENPF, CENPH, CENPK, CENPM, CENPN, CENPW, CEP15, CEP152, CEP170, CEP55, CFLAR, CHAF1A, CHEK1, CHST11, CHST12, CHTF18, CIITA, CIMAP1B, CIP2A, CIRBP, CIT, CITED4, CKAP2, CKAP2L, CKAP4, CKLF, CKS1B, CKS2, CLCA4, CLDN4, CLDN7, CLDND1, CLEC10A, CLEC11A, CLEC2B, CLEC2D, CLEC4A, CLEC5A, CLEC7A, CLIC1, CLIC4, CLMB, CLSPN, CLSTN1, CLTB, CLU, CMSS1, CMTM3, CNPY3, COG1, COL18A1, COL27A1, COL4A5, COL4A6, COL7A1, COMMD4, COMMD6, COMMD9, COPE, COQ2, CORO1A, CORO1C, CORO7, COTL1, COX17, COX7A2, COXFA4L3, CPM, CPVL, CRABP2, CRCT1, CREB5, CREG1, CRELD2, CREM, CRH, CRIP2, CRTAC1, CRYAB, CS, CSAG1, CSF1R, CSF2RA, CSF3R, CSGALNACT2, CSK, CSRNP1, CSRNP2, CSRP2, CST1, CST3, CST4, CST6, CST7, CSTB, CTBP1, CTHRC1, CTNNB1, CTSA, CTSB, CTSC, CTSD, CTSE, CTSF, CTSL, CTSS, CTSW, CTSZ, CTTN, CX3CR1, CXCL1, CXCL10, CXCL14, CXCL16, CXCL17, CXCL2, CXCL3, CXCL8, CXCR4, CXCR6, CYB561, CYB5A, CYB5R4, CYBA, CYBB, CYCS, CYP24A1, CYP27B1, CYRIA, CYRIB, CYSLTR1, CYSTM1, CYTH4, CYTIP, DAB2, DAD1, DAPK3, DBI, DBNL, DCBLD1, DCK, DCXR, DDAH2, DDIT4, DDX24, DDX39A, DDX5, DEF6, DEFB1, DEGS1, DEK, DENND2C, DENND3, DEPDC1, DEPDC1B, DERL3, DESI2, DHFR, DHRS2, DHRS7, DHRSX, DHX33, DKK1, DKK3, DLGAP5, DMKN, DNAJB1, DNASE2, DNMT1, DOCK10, DOCK2, DOCK4, DOCK8, DOK1, DOK2, DPP7, DPY19L1, DPYD, DPYSL2, DRAM1, DRAP1, DSC2, DSE, DSG2, DST, DSTN, DTL, DTYMK, DUSP1, DUSP10, DUSP2, DUSP5, DUT, DYNC2I2, E2F7, EBF4, ECI2, ECT2, EDF1, EDN1, EEF1A1, EEF1A2, EEF1D, EFEMP2, EFNA1, EFNB1, EGFL7, EGR1, EIF1, EIF3E, EIF3K, EIF4A1, EIF4A2, EIF4B, EIF4G2, EIF5A, EIF5B, ELF1, ELF3, ELK3, ELMO1, ELOB, ELOVL5, EMB, EMILIN2, EMP1, EMP2, EMP3, ENG, ENOPH1, ENPP2, ENTPD1, EPB41L2, EPHA2, EPHB2, EPHB4, EPHB6, EPSTI1, EREG, ERP27, ERP44, ERRFI1, ESD, ETS1, ETS2, ETV5, EVA1B, EVI2A, EVI2B, EVL, EXTL3, EZH2, EZR, F11R, F13A1, F2RL1, FAABTP, FABP4, FABP5, FADS1, FADS2, FAM110C, FAM114A1, FAM3D, FANCD2, FANCI, FASN, FAU, FBLN2, FBP1, FBXO2, FCER1A, FCER1G, FCGBP, FCGR1A, FCGR2A, FCGR2B, FCGR3A, FCGRT, FDFT1, FDPS, FEN1, FERMT3, FES, FGD4, FGD6, FGL2, FGR, FHL3, FILIP1L, FKBP10, FKBP11, FKBP15, FKBP5, FKBP7, FLNA, FLT3LG, FMNL1, FN1, FNBP1, FNIP2, FOLR2, FOS, FOSB, FOSL1, FOXM1, FOXO3, FPR1, FPR3, FRMD4A, FRS2, FSCN1, FSTL1, FSTL3, FTL, FUOM, FXYD3, FXYD5, FYB1, FYN, G0S2, GABARAPL1, GABPB1, GADD45A, GADD45B, GADD45G, GAL, GAL3ST4, GALK1, GALNT1, GAN, GAPT, GARRE1, GAS6, GASK1B, GATM, GBP1, GBP5, GCA, GCHFR, GDF15, GDPD3, GEM, GGCT, GGH, GIMAP1, GIMAP2, GIMAP4, GIMAP7, GINS2, GIT2, GJB2, GJB3, GLA, GLIPR1, GLIPR2, GLRX, GLS, GLUL, GM2A, GMFG, GMNN, GNA13, GNAI2, GNAQ, GNAS, GNB4, GNG11, GNG2, GNGT2, GNLY, GOT2, GPAT3, GPC4, GPNMB, GPR15LG, GPR171, GPR183, GPR34, GPR65, GPR82, GPR84, GPR87, GPRC5A, GPRIN3, GPSM2, GPSM3, GPX1, GPX2, GPX8, GRB2, GRINA, GRN, GSN, GSTK1, GSTP1, GTSE1, GUCD1, GUCY1A2, GYPC, GZMA, GZMB, GZMH, GZMM, H2AC20, H2AX, H2AZ1, H2AZ2, H2BC11, H2BC9, H3-3B, H3C10, H3C8, H4C3, HACD4, HACL1, HAUS8, HAVCR2, HCAR3, HCK, HCLS1, HCST, HDAC7, HDGF, HEG1, HELLS, HELZ, HERPUD1, HES1, HEXA, HEXB, HGSNAT, HHEX, HINT1, HJURP, HLA-A, HLA-B, HLA-C, HLA-DMA, HLA-DMB, HLA-DOA, HLA-DPA1, HLA-DPB1, HLA-DQA1, HLA-DQA2, HLA-DQB1, HLA-DQB2, HLA-DRA, HLA-DRB1, HLA-DRB5, HLA-E, HLA-F, HMGB1, HMGB2, HMGB3, HMGCS1, HMGN2, HMGXB4, HMMR, HMOX1, HNRNPA0, HNRNPA1, HNRNPH1, HNRNPK, HNRNPR, HOPX, HOXA5, HP1BP3, HPGD, HPGDS, HPS5, HSD17B6, HSF2BP, HSP90AA1, HSPA1A, HSPA1B, HSPA6, HSPB1, HSPB8, HSPG2, HTRA1, HUWE1, HVCN1, ICAM1, ICAM3, ICOS, ID1, ID2, ID3, ID4, IDH1, IER2, IER3, IER5, IFI16, IFI27, IFI30, IFI44, IFI44L, IFI6, IFIT3, IFITM2, IFITM3, IFNG, IFNGR1, IFNGR2, IGF1, IGFBP2, IGFBP4, IGFBP5, IGFBP7, IGSF6, IKZF1, IKZF3, IL10, IL10RA, IL13RA1, IL16, IL18, IL1A, IL1B, IL27RA, IL2RB, IL2RG, IL32, IL4I1, IL6R, IL7R, INAVA, ING4, INHBA, INPP1, INPP5D, INSIG1, IP6K2, IQGAP2, IQGAP3, IRAK3, IRF6, IRF7, IRF8, IRS1, ISG15, ISG20, ITGA1, ITGA2, ITGA3, ITGA4, ITGAV, ITGAX, ITGB1, ITGB2, ITGB4, ITGB5, ITGB6, ITGB7, ITK, ITM2A, ITM2B, ITPKC, ITPR2, JAK1, JAML, JAZF1, JPT1, JUN, JUNB, JUP, KCNAB2, KCNMB1, KCTD11, KCTD12, KDELR2, KDM6B, KIF11, KIF14, KIF20B, KIF23, KIF2C, KIF4A, KIFC1, KIZ, KLF11, KLF3, KLF4, KLF5, KLRB1, KLRC1, KLRD1, KMT5C, KNL1, KPNA2, KPNA4, KPNB1, KREMEN2, KRT10, KRT13, KRT14, KRT17, KRT18, KRT19, KRT20, KRT6A, KRT7, KRT8, KRTCAP3, LAD1, LAG3, LAIR1, LAMB2, LAMB3, LAMC2, LAP3, LAPTM5, LAT, LAT2, LBH, LBR, LCK, LCN2, LCP1, LCP2, LDAF1, LDHA, LDHB, LDLR, LDLRAD4, LEPROTL1, LGALS1, LGALS2, LGALS7B, LGALS9, LGR4, LHFPL6, LIG1, LILRB1, LILRB4, LIMA1, LIMD2, LIMS1, LINS1, LIPA, LITAF, LKAAEAR1, LMNA, LMNB1, LMO2, LMO7, LPAR5, LPAR6, LPCAT1, LPCAT2, LRATD1, LRRC25, LRRC58, LSM4, LSM5, LSM8, LSP1, LSR, LST1, LTB, LTC4S, LY6D, LY6E, LY86, LY96, LYL1, LYN, LYNX1, LYPD3, LYZ, MACROD1, MAD2L1, MAF, MAFB, MAFF, MAFG, MALL, MAN1C1, MANSC1, MAP2K1, MAP4, MAP7D3, MAPKAPK3, MARCHF1, MARCKSL1, MAT2B, MATK, MBNL1, MCL1, MCM10, MCM4, MCM5, MCM7, MCUB, MDFI, MDK, MDM2, MEF2A, MEF2C, MET, METTL1, MFGE8, MFSD1, MFSD12, MGAT4A, MGST1, MICA, MICAL1, MID1, MIF, MIF4GD, MIS18A, MKI67, MKKS, MMD, MMP10, MMP14, MMP2, MMP7, MMP9, MMS22L, MNDA, MOB1A, MOB3B, MORF4L2, MPEG1, MPHOSPH8, MPP1, MPPED2, MPZL2, MRC1, MRPS26, MRRF, MS4A4A, MS4A6A, MS4A7, MSMB, MSMO1, MSN, MSR1, MT-ATP6, MT-CO1, MT-CO2, MT-CO3, MT-CYB, MT-ND1, MT-ND2, MT-ND3, MT-ND4, MT-ND5, MT1G, MT1M, MT1X, MT2A, MTFR1, MTHFD2, MUC1, MXD1, MXD3, MYADM, MYBL2, MYC, MYH9, MYL12A, MYL12B, MYL6, MYL9, MYO10, MYO1F, MYO1G, MZT1, MZT2A, MZT2B, N4BP2L1, NAAA, NAB2, NAGA, NAIP, NAMPT, NBL1, NCAPD2, NCAPD3, NCAPG, NCAPG2, NCCRP1, NCF1, NCF2, NCF4, NCKAP1L, NCOA7, NCOR2, NDC1, NDC80, NDFIP2, NDRG1, NDRG2, NDST1, NDUFA8, NDUFB1, NDUFB8, NDUFS5, NDUFS6, NEDD9, NEK2, NEK6, NENF, NFE2L2, NFKB1, NFKBIA, NFKBID, NFKBIE, NFKBIZ, NIBAN1, NINJ1, NINJ2, NKG7, NLRP3, NMI, NNMT, NOP53, NPC2, NPL, NQO2, NR1D2, NR3C1, NR4A1, NR4A2, NR4A3, NRM, NRP1, NRP2, NSD2, NUAK1, NUCKS1, NUCLEOLIN, NUDC, NUDT1, NUDT14, NUDT15, NUDT16, NUDT4, NUDT8, NUF2, NUP107, NUP155, NUP214, NUP62, NUSAP1, OAZ1, OCIAD2, ODC1, OGFRL1, OIP5, OLFML3, OLR1, ORAI2, ORC6, OS9, OSM, OTUD1, OTULINL, OVOL1, OXNAD1, P2RX4, P2RY13, P2RY6, PA2G4, PABPC1, PACS1, PAIP2, PAK1, PAK4, PALLD, PAQR7, PARK7, PARP8, PARPBP, PARVB, PARVG, PAWR, PAX8, PAXX, PBK, PCDH7, PCLAF, PCNA, PCP4L1, PCSK1N, PDE4B, PDIA4, PDLIM1, PDLIM7, PDRG1, PDZK1IP1, PEA15, PEBP1, PECAM1, PERP, PFDN5, PFN1, PGP, PHACTR1, PHF19, PHGDH, PHGR1, PHKG1, PHLDA1, PHLDA2, PHLDA3, PIEZO1, PIF1, PIGA, PIGR, PIK3AP1, PIK3IP1, PILRA, PIM1, PIM3, PITX1, PKIB, PKM, PKMYT1, PKN1, PLA2G15, PLA2G2A, PLA2G7, PLAAT4, PLAC8, PLAT, PLAU, PLAUR, PLCD3, PLCG2, PLD3, PLD4, PLEK, PLEKHO1, PLK1, PLK3, PLS3, PLSCR1, PLTP, PLXDC2, PLXNC1, PMAIP1, PMEPA1, PMP22, PNISR, PNMT, PNRC1, POLR1D, POLR2G, POLR2K, POLR3GL, PON2, POP7, PORCN, PPDPF, PPFIBP1, PPHLN1, PPIA, PPIC, PPIL1, PPM1N, PPP1CB, PPP1R14B, PPP1R14C, PPP1R15A, PPP1R18, PPP1R7, PPP2R5C, PPP3CA, PPT1, PRAF2, PRC1, PREX1, PRF1, PRKCH, PRMT9, PRPF38B, PRR11, PRSS23, PRSS8, PRTFDC1, PRXL2C, PSAP, PSCA, PSIP1, PSMA7, PSMB9, PSMD11, PSME1, PSME2, PSRC1, PTAFR, PTGER4, PTGES, PTGS1, PTGS2, PTMA, PTMS, PTN, PTPN18, PTPN22, PTPN4, PTPN6, PTPN7, PTPRC, PTPRE, PTTG1, PVR, PYCARD, PYCR1, PYHIN1, QKI, QPCT, R3HDM1, RAB11FIP1, RAB20, RAB21, RAB25, RAB27A, RAB31, RAB32, RAB40B, RABAC1, RAC2, RAC3, RACGAP1, RAD21, RAD51AP1, RANBP1, RAP1A, RAP2B, RAPGEF1, RARRES1, RASD1, RASGEF1B, RASGRP1, RASGRP3, RASSF4, RASSF5, RB1, RBM17, RBM48, RBMX, RBP1, RBPJ, RCC2, RCN1, RCSD1, REG4, RELT, RENBP, RESF1, REXO2, RFC3, RGCC, RGL2, RGL4, RGS1, RGS10, RGS18, RGS19, RGS2, RHEX, RHNO1, RHOA, RHOBTB3, RHOG, RHOH, RHOV, RILPL2, RIN3, RIPK2, RNASE1, RNASE6, RNASEH1, RNASEH2A, RNASET2, RND3, RNF13, RNF130, RNF166, RNF168, RNF213, RNF39, ROMO1, RORA, RPA3, RRAD, RRM1, RRM2, RSRC1, RSU1, RTF1, RTL8C, RUMY3, RUMY4, RUNX3, S100A10, S100A11, S100A13, S100A14, S100A2, S100A4, S100A6, S100A7, S100A8, S100A9, S100B, S100P, S1PR4, SAA1, SACK1D, SALL4, SAMD9L, SAMHD1, SAMSN1, SAP30, SASH3, SASS6, SAT1, SBSN, SCAMP2, SCCPDH, SCD, SCIMP, SCO2, SCUBE2, SDC4, SDCBP, SDS, SDSL, SEC14L1, SEC22B, SEC22C, SEC61A1, SEC61G, SELENOM, SELENOP, SELPLG, SEMA3C, SEMA4D, SEMA7A, SEPTIN1, SEPTIN6, SEPTIN7, SERINC2, SERPINA1, SERPINB1, SERPINB3, SERPINB4, SERPINB5, SERPINB9, SERPINE2, SERPINF1, SERPINH1, SERTAD1, SET, SFN, SFTA2, SGCE, SGK1, SGO1, SGO2, SH2B3, SH2D1A, SH2D2A, SH3BGRL3, SH3KBP1, SHC1, SHCBP1, SHH, SHMT1, SHTN1, SIGLEC10, SIGLEC15, SIRPA, SIRT1, SIT1, SIVA1, SKA1, SKA2, SKAP1, SKIL, SKP1, SLA, SLC11A1, SLC12A5, SLC14A1, SLC15A3, SLC16A10, SLC16A3, SLC1A3, SLC23A2, SLC25A1, SLC25A19, SLC25A3, SLC25A6, SLC2A1, SLC2A3, SLC2A4RG, SLC31A2, SLC35E3, SLC38A2, SLC38A5, SLC43A2, SLC43A3, SLC4A7, SLC7A11, SLC7A2, SLC7A7, SLC8A1, SLCO2B1, SLMAP, SLPI, SMAP2, SMARCA2, SMC1A, SMC2, SMC4, SMCO4, SMG7, SMIM22, SMIM3, SMPDL3A, SMS, SMTN, SNCA, SNCG, SNRNP25, SNRNP27, SNRPD2, SNRPE, SNRPN, SNX10, SNX2, SNX8, SOAT1, SOCS1, SOCS3, SOD2, SOD3, SOWAHC, SOX15, SP110, SPARC, SPATA17, SPATA33, SPATS2L, SPC24, SPC25, SPDL1, SPHK1, SPI1, SPINK1, SPINT2, SPN, SPOCD1, SPOCK2, SPP1, SPRED1, SPRR1B, SPSB1, SPTSSB, SQLE, SQOR, SQSTM1, SRGAP2C, SRGN, SRI, SRSF2, SRSF3, SSBP1, SST, ST3GAL6, ST8SIA4, STAB1, STAC3, STAT4, STING1, STK17A, STK17B, STK4, STMN1, STOM, STX11, SUMO3, SUSD3, SVIL, SYCE1, SYCE1L, SYK, SYNE1, SYNPO, SYT1, SYT8, SYTL1, SYTL3, TACC3, TACSTD2, TAGAP, TAGLN, TAGLN2, TAMALIN, TAP1, TAPBP, TASL, TAX1BP3, TBC1D10C, TBL1XR1, TBXAS1, TCEAL3, TCEAL8, TCEAL9, TCF4, TCHH, TCIM, TCOF1, TESC, TEX30, TFEB, TGFB1, TGFB1I1, TGFBI, TGFBR1, TGIF1, TGM2, THBS1, THEMIS2, THOC6, TICAM1, TIGIT, TIMCC, TIMELESS, TIMP1, TIMP2, TIMP3, TINAGL1, TIPARP, TIPE1, TIPE2, TK1, TLE5, TLN1, TLR2, TM4SF1, TM6SF1, TMA7, TMED9, TMEM106C, TMEM147, TMEM14A, TMEM160, TMEM176A, TMEM176B, TMEM242, TMEM255B, TMEM263, TMIGD2, TMIGD3, TMPO, TMSB10, TMSB4X, TNF, TNFAIP3, TNFAIP8, TNFRSF12A, TNFRSF18, TNFRSF1B, TNFRSF21, TNFRSF4, TNFSF12, TNFSF13B, TNFSF14, TNNT3, TNS3, TOB1, TOMM20, TOMM7, TOP2A, TPM1, TPM3, TPM4, TPP1, TPST1, TPT1, TPX2, TRA2A, TRAF3IP3, TRAF4, TRAM1, TRAT1, TREM2, TRIB1, TRIM22, TRIM29, TRIM31, TRIM47, TRIO, TRIP13, TROAP, TRPV2, TSC22D1, TSC22D3, TSGA10, TSKU, TSPAN1, TSPAN14, TSPAN33, TSPAN4, TSPAN8, TTF2, TTK, TTR, TUBA1A, TUBA1B, TUBA1C, TUBB, TUBB6, TUBG1, TUSC1, TUSC3, TWF2, TXNDC17, TXNIP, TYMP, TYMS, TYROBP, UBA52, UBC, UBE2C, UBE2E2, UBE2L6, UBE2S, UBE2T, UGT2B7, UHMK1, UHRF1, UPF2, UPK1A, UPK1B, UPK2, UPK3A, UPK3BL1, UPP1, UQCC2, UQCC3, UQCRB, UQCRQ, URB2, UTS2, VAMP2, VAPA, VASH1, VASN, VCAN, VCL, VDAC1, VGLL3, VIM, VMA21, VMO1, VMP1, VOPP1, VPS37B, VRK1, VSIG2, VSIG4, VSIR, WAS, WDR76, WDR90, WFDC2, WIPF1, XAF1, XCL2, XG, XPO1, XTBD1, YBX3, YIF1B, YWHAG, YWHAH, YWHAQ, YWHAZ, ZAP70, ZBED1, ZC3H12A, ZEB2, ZFAND2A, ZFAND5, ZFC3H1, ZFP36, ZFP36L2, ZNF117, ZNF165, ZNF267, ZNF331, ZNF430, ZNF579, ZNF750, ZWINT, ZYX
